Source: Rummagene, which extracts columns of genes from supplementary tables. Genes are given as human symbols even where the study used another organism, and not in the table's order.

Genes (10): PDP2 PTPA PPM1A PPM1G PPM1H PHLPP1 PPM1B PDP1 PPM1D PPM1K
Column: thnov15p1164.nxml-Table_2-Enzyme

Paper: PMC11700861
